Gene lists read by software from the paper's tables and supplementary files (Rummagene). Names were converted to human gene symbols, whatever the organism studied; row order is not kept.

Genes (951): ATP8B1, COLEC12, ZXDC, EPB41L3, LRRIQ1, ZNF662, CHST14, LSG1, EPPK1, ZFAND4, BRINP2, RND3, SPMAP2, SLC25A22, HGD, DNAH9, GALNT8, PCDHB2, RBM6, PABPC5, PCDHGA1, VPS13C, KL, DHX38, STEAP3, PRIM2, DNAH10, C9orf153, TRIM24, C1orf105, ZFP92, SERAC1, SAMD9L, TTLL9, GPRC6A, TMEM200A, KCNG4, FAT1, PKDREJ, FREM1, FIBIN, CAD, KANK4, SLFN14, SBF2, NUP107, ZC3H13, SUMF1, VTCN1, TARS1, PSMF1, EVPL, DLK1, LMBR1, ASXL2, PHLPP1, TBL1XR1, NLRC3, ADAM9, POTEH, PIAS4, SOX13, MYBPC3, LRRC15, PRAMEF15, LAMA1, NOL6, TRPA1, CDH2, SYT10, ITCH, DCC, PCDHA8, RELB, NEFL, MORC1, NT5C1B, CDHR4, KMT2D, DTNA, KCNT1, CFTR, SPOCD1, TMEM132A, ZNF653, CYTIP, MAFA, NDRG2, PDYN, ADCY9, ABTB3, ZFAT, GPRIN2, MYLK, PLEKHG4B, TAF8, ANPEP, OR4K17, XYLT2, ZNF550, CRYBA4, CLEC18B, MRGPRF, FAAH2, DNAH5, IRF2BP1, BCAR3, CIITA, NPNT, CDCA3, LGI2, COBL, EDEM1, SASH1, OR5A2, USH2A, SRBD1, NPY5R, CFAP47, C12orf56, HECW1, SPATA33, CADPS2, SWT1, LINS1, MAB21L2, EVX1, SORCS1, PRSS37, SERPINB2, CXCR2, ZSCAN1, HECTD4, CDH12, POTEC, ADAMTS18, CLIP2, SBSN, MYH6, ADGRE1, CEP164, TMPRSS3, ZNF25, LTK, TBCK, DPP10, SAA2-SAA4, PCDHGA8, MAEL, PLEKHS1, MAP4K1, USP28, CXorf58, ATP2A2, SDR16C5, PDGFRB, MOV10L1, POM121L12, KIRREL2, ZNF835, NBEA, MCF2L2, HIVEP1, GPR83, DNAAF9, ITGA5, CCDC60, SPMIP1, CLEC4F, SAMD12, KAZN, KIF4B, OTOGL, ZNF705G, PCED1B, OR10H5, C2CD3, CDH18, F2, ALPK2, ATR, PTCD1, KIFBP, ACSBG1, PEG3, LRRC17, CACNA2D1, HEYL, RHOC, SGSM2, SLC35G3, CSMD1, WNT2, GPBP1, PKHD1L1, ATP2C2, ABCC12, ZNF236, TRIM36, CNTN5, COL4A5, PHKA1, FABP6, RCC1, OR10A7, SMG6, KALRN, COL5A2, ZNF541, GPD1L, CD5L, LRP1B, ALMS1, CLSTN3, FRY, TXNDC2, TEX47, TRPM7, SCNN1D, MMP8, FOXD4L5, HSPG2, AASS, KRT24, PROKR2, SPTA1, PCDHB12, MYH8, PCNX3, KCNQ3, COL5A3, TBC1D15, TSSK2, SPATA31A1, OR5D3, LLGL2, DNAH14, TENM2, ITGB4, RPS6KL1, FBN1, ANKRD34C, UGT3A1, PFN3, MST1, GHRHR, ZFPM2, NUP98, CCDC42, VSTM2A, TRIM51, PTH2R, GPC5, ASXL3, PCDH19, TIMM21, DRC1, SCN9A, ITGAE, KLK2, DRC5, CYYR1, CSF1R, HEXD, NT5C1B-RDH14, GLYATL2, FCGBP, CSN3, STRN4, PCTP, MUC15, CA9, HEATR6, PDE1A, PREX2, SRL, ZNF334, CHST1, PNLIPRP3, HOMER3, SI, NELL1, SLC5A4, HNF4G, USP29, DNMT3B, FOXI1, GRIN3A, DLG1, OR51B4, MTHFD2L, NCOA2, SERPINB3, EXOC6, CPS1, RINL, CALU, ASB5, CAPN7, CABP1, PDE1B, STON2, PRKAA2, LARP1, NEXMIF, ALKBH4, CCDC18, TRPM3, DCLK3, GARIN3, OR11H4, VWCE, CIMAP2, ANKDD1A, ABCA12, EXOC3, ZNF711, MUC16, ERG, CHL1, POU5F1B, SPATA31H1, ZCCHC4, SLC17A9, GABRA1, ZNF804A, NRK, CD3E, DCLRE1A, PRSS54, BPIFB3, CLCN1, IGSF21, GADL1, OR5L2, RIMS2, IK, VKORC1L1, UNC13C, EXOC4, DMD, SLC4A10, FASTKD3, FBXO15, RBFOX1, SAA2, ZNF80, HTR1A, LOXHD1, MRAP2, KCNJ4, PHACTR3, SGIP1, FLNC, KIF12, OR52A1, PCDHGB6, WDR20, GZMK, ASGR2, ZP4, RAPGEF5, CAMK2B, BRAF, RTL1, PCLO, C4orf50, HDAC9, IQGAP2, CNGA1, BRAT1, PCDHGA4, BLVRB, CUL9, KPLCE, NOP10, OR1M1, PLS1, CSNK1E, AVIL, BEST3, GSE1, NCLN, STS, COL6A5, SCN1A, ZNF679, CNGB1, MED12L, PRR14L, P2RY4, SLC8A3, GLRA3, GRHL2, RNF10, LMO7, SON, ENAM, WDR87, IFNGR1, TMC5, B4GALT5, MGAM, HIF3A, MYOF, KRT6B, NRP1, MYH1, COL7A1, CCDC141, PCDH18, MNDA, PCYT2, ABCC3, KCNA7, CEL, NTF3, ACSM2A, ZNF32, PKP3, ZBTB4, ZNF761, FBXW7, HBB, ZBED4, ANKMY1, ZNF878, KRTAP20-2, FLNA, GPRIN1, SEMA3D, OR51I1, CFAP107, ARID5B, SPATA20, BICRA, TAS2R3, PKHD1, TMEM150C, UNC119B, TENT5C, COL5A1, FREM2, FGA, GRIN2B, SPHKAP, TP53, NPAP1, NDST3, DLEC1, OLIG2, RAPGEF6, TRPM8, CRP, MKI67, S1PR4, VPS13A, IFIT5, MED13, CDH10, DDX4, DAOA, MYH7, SLC9C1, ZNF208, RALGAPA2, ADAMTS19, ATP1A4, TTBK1, C1QA, PAM, KIF2B, MGAT5B, CERS3, SIGLEC12, TBX19, ERCC4, SLIT2, ADGRL4, GABRG2, AGXT, ARHGDIA, PPM1K, TUBB3, CSGALNACT1, OR52B2, ST6GALNAC3, SCN10A, TUBGCP2, TMEM53, KCNJ2, HYDIN, GRM3, KRTAP10-4, SLC12A5, HCN4, NPC1L1, GPATCH8, OPA1, S1PR1, ANKDD1B, KRT38, SRSF6, GRIA1, GRIK5, FAM135B, RP1, FAM186A, DNAH17, PARP6, TTC39A, ATP8A1, LMF1, SYT15, PCDH1, ANKEF1, PJVK, ARRDC2, ZFP62, DSG4, MBNL2, CHRDL1, POLR3A, DNAH2, TMEM253, ADAM7, WDR93, PIGN, ZNF263, SZT2, NRXN2, CDSN, CHPF, GRIN2A, LRRIQ4, STK25, AP4E1, MICALL1, OR51B5, DSPP, SLC35F3, RTL9, SLC7A4, MAPK8IP1, VAV1, GLIPR1L2, NFKB1, ANK2, OR13C5, DTNB, WDFY3, MATN4, DGKG, PRRT4, ECH1, GMEB1, ACSL5, ZBTB41, HACL2, CCDC146, GNB5, P2RY2, BLM, TMEM132B, ZNF346, SOX30, PAPPA, DLL3, SLC3A2, CDK13, SFXN5, MED4, OGG1, BDKRB1, TOPAZ1, ZBED5, MMP19, CPNE5, EML2, ARAP3, ZNF688, TFAP2E, ACP7, ERN2, RPL11, PCDHAC1, NIM1K, LRIG2, FAM171A1, MYO15A, TDRD7, CETP, GPLD1, MARK3, EFCAB8, BRINP3, MEP1A, GCM1, REG1B, OR4P4, ZBTB21, FANCC, IL22RA1, OR8D2, CYP7A1, TSGA10, TMEM132C, SH3TC1, RSPO4, NFIC, SIGLEC5, ANKHD1-EIF4EBP3, ASH1L, ADH6, CHRM3, ZNF142, CCT8L2, DUOX2, SHOC1, OR5D16, ADAMTS12, CSGALNACT2, CCP110, C10orf120, ALPK3, ZFYVE27, ZFYVE16, KCNK10, CCAR2, ABCB5, DBR1, REM1, MCTP2, LRTM3, A4GNT, KRT3, ARHGAP44, ZNF665, USP17L1, BRF1, PDK3, COL4A6, KRT25, TTN, ADGRV1, ALB, PLEKHG4, FGD3, LRRK2, OR2C1, RPL5, OR2A1, FBXO39, DMPK, NLRP11, NCAPD3, AMER1, SLCO3A1, INSRR, EPHA2, PCDHA6, ADNP, STIM1, POP7, OR4K1, ZBTB7C, SEC24B, RAP1GDS1, ADORA2B, KCNB2, NQO2, KATNAL1, SLC27A4, TNS3, PIK3C2G, DGKK, CCDC81, OR9K2, SP140, TRIML2, UGT1A4, C16orf96, AP4B1, MAGEE2, CDH13, PCDH20, RYR3, RABGGTA, CACNA1I, SCIN, LONRF2, GABRD, SACK1B, CDH6, PARP4, RNF145, CEACAM6, AGAP1, CTSB, UBAC1, LYPLAL1, ZNF717, CCDC150, MMP3, SH3TC2, SCNN1A, PARM1, CYP3A43, MTUS2, ZNF575, HRNR, SH2D4B, SLC30A5, ENPP6, FAH, VWDE, TMC2, SELENOP, CYTL1, TJP3, DOCK9, APOB, USP40, A2ML1, ISL1, EBF1, GH2, API5, PRDM1, BCL9L, CST9, HAVCR2, CHGB, CADM2, ATXN7, TNRC6C, PCDHA13, SHANK1, CDC42BPG, DNAH1, ANKRD27, LRRC36, ADGRG4, SLC26A8, KIF21B, TESPA1, CC2D1B, VSIG2, JPH2, ZNF804B, RUSC2, CCDC116, FAT4, PCDHA2, CALCR, BTBD8, KLHDC7A, LRRC42, CAPN9, CSMD2, CTNNA2, NFASC, NEUROD6, FAM47A, OR51G2, CEMIP2, OR8K5, CASD1, SCN2A, URI1, KRT77, ZNF586, RALGPS1, TVP23B, AK9, KRAS, OR5M1, ACTG2, ARRB2, CYP2C9, ANKRD30A, SOS1, KSR2, OR5B12, KIFC2, ST8SIA4, PCDHB5, MUC19, BRD9, KLHL36, DDI1, NBPF12, DNAH8, AKR1C3, FPR1, SLC22A6, DPYD, SPEF2, OBSCN, FILIP1L, DEFB113, NLRP5, IFT140, TKTL2, KCNT2, MAP1A, TIGD7, SLC26A3, HHIP, BTC, KIF16B, MYO18B, LRR1, CLIC6, MAP3K1, MXRA5, AMER3, ESPL1, RPTN, OR56A4, SEC31A, GYS2, CFAP45, CSMD3, ARHGAP39, HTR2A, FAM47C, ERC2, CSNK1G2, CLDN1, SYCP1, PCDHGB3, AGAP3, GADD45GIP1, DBF4, DNAH7, ZC4H2, MAP2K3, LYN, PLSCR5, FKTN, TMEM132D, CNOT10, MOSPD3, GLYAT, KRABD3, XIRP1, ZNF98, LTBP4, PHIP, OPTN, HEG1, WDR76, PTPRT, PRUNE2, TRMT44, SETD2, SLCO6A1, ILDR2, PARP10, ZNF335, ECPAS, RYR1, RNF213, MEF2D, GAA, TSGA10IP, KRT18, DIP2B, TENM3, DRGX, EXPH5, RFX6, PLXND1, PKD1L1, PIWIL2, TACC2, PSD3, PRSS21, NDST4, KNDC1, ATF7IP2, CACNA1E, EMSY, ECM1, CYP2E1, OLFML2B, KDM4F, TBX15, CYP4F2, SPMIP3, NWD1, INF2, NAXD, DDX42, MUC3A, RBMXL3, DOLPP1, DMBX1, ABCA4, PCDHB8, CATSPER1, MYO3A, KLHL4, SACK1C, ITPRID2, TECRL, OR2T33, OR1L1, SNW1, PCSK6, FLII, ITPR1, BMP2, FOXP4, BAHD1, SLFN12, PRICKLE1, HDAC4, GRM4, RAB37, TPCN1, EVA1A, ANGPTL3, FMN1, PCARE, LGSN, STK17A, SYT14, IL16, CYP4F22, SORL1, FAM170A, STX11, AFM, LIMCH1, ZNF827, FYCO1, LALBA, GPR158, APLF, MAGEA6, CAMSAP3, AXIN2, CTTN, GPR65, PCSK7, SSX2, ST8SIA2, SPATA25, GRM8
Column: 13073_2019_679_MOESM9_ESM.xlsx-Table_S8_B-Unnamed_6

Genes (951): ADAM9, TIMM21, KL, IL22RA1, KALRN, BRAF, AGAP1, SGSM2, UGT1A4, ASXL3, MCTP2, DMPK, PLEKHS1, PCDHB2, ZFYVE27, TRIM24, CPNE5, MUC3A, HACL2, ZNF98, COL5A1, PAK6, GRIA1, SAMD9L, AASS, ZNF80, TECRL, GLYAT, RND3, TJP3, GRM4, REM1, DSG4, ERG, OLIG2, ABTB3, VPS13C, ADGRG4, TMEM53, STRN4, SCIN, ALKBH4, ADAM7, SERPINB2, SH2D4B, STK25, ATR, EPPK1, TEX47, EVPL, TFAP2E, ZBED4, PHLPP1, SP140, ABCA12, SELENOP, GADD45GIP1, OR5B12, CEACAM6, HEXD, KMT2D, CSMD1, CSN3, FLII, CCDC150, ALMS1, COL4A6, SETD2, CHGB, FASTKD3, PRUNE2, TESPA1, EXOC4, SLIT2, WDR93, FGA, ENAM, DHX38, MTUS2, OR51B4, MYOF, ZP4, DSPP, MYLK, CSNK1E, POU5F1B, DLG1, ZNF688, PJVK, MATN4, EML2, IFNGR1, CTTN, ZNF711, CSMD3, ENPP6, PIGN, MGAM, CCDC81, ERCC4, GABRD, C1orf105, PCNX3, SCN1A, CST9, ILDR2, SPMIP1, NT5C1B, ZNF335, AP4B1, FAM171A1, SPATA31A1, MEF2D, CHRDL1, CACNA1E, HDAC4, CDK13, ANKMY1, AGAP3, TRIML2, APOB, LRRC36, DRGX, GPR65, UGT3A1, SSX2, NPNT, SCNN1A, ABCA4, PCTP, RTL9, BRINP3, NELL1, RNF10, SPATA20, PREX2, AMER1, CSNK1G2, SLC22A6, FBXO39, MAP4K1, NOP10, API5, ZNF25, CCDC116, ATP1A4, ATP8A1, SCN10A, TMEM150C, ERN2, FOXP4, CYTL1, AK9, MED12L, NPY5R, FAM170A, BRINP2, MKI67, PTPRT, TRPM8, SH3TC2, ARHGDIA, MAP1A, LMO7, PCDH19, HGD, NCLN, OBSCN, CCDC18, ZBED5, PHKA1, CIITA, OR10A7, CALU, BLM, DNAAF9, C9orf153, SEC24B, CIMAP2, OR8D2, CCDC42, COLEC12, SBF2, KIRREL2, ADGRL4, MAP2K3, SON, SHOC1, CFAP45, KRT25, FLNA, MYO3A, CYP4F2, EXPH5, INSRR, GMEB1, NAXD, PCDHB5, OR5D16, IFT140, DOLPP1, ZFAT, ECH1, GALNT8, AVIL, CXorf58, COL4A5, ADAMTS18, TMC2, RNF145, ZNF705G, TUBB3, XYLT2, KRT77, SORCS1, CPS1, GHRHR, UBAC1, BLVRB, HOMER3, C1QA, GPC5, PRICKLE1, NBEA, KLK2, MYO18B, CCP110, TMEM132B, OR9K2, LYN, TENM3, TRIM51, CHRM3, FLNC, USP29, ST8SIA2, KIF4B, PRSS37, PIWIL2, SEC31A, WDFY3, PCDHGA4, NEXMIF, GH2, TARS1, USP40, KATNAL1, WNT2, SRSF6, DIP2B, PIAS4, MAP3K1, TTC39A, SRBD1, CRYBA4, FCGBP, EPHA2, CAMK2B, POM121L12, P2RY4, PCDHA2, BPIFB3, SIGLEC12, SYT10, SLFN12, ADCY9, ADORA2B, OR4K17, OR10H5, LAMA1, OR13C5, MRGPRF, NPAP1, CHPF, RIMS2, FOXI1, ABCB5, LRRIQ1, DNAH17, LALBA, ERC2, NFIC, SLC27A4, ADGRE1, OR5D3, AP4E1, COBL, DCLRE1A, LIMCH1, GRIN2A, DNMT3B, ESPL1, CLEC18B, ZNF662, ZNF835, OR8K5, BRAT1, RFX6, PDYN, FAM47A, FPR1, ITGB4, IGSF21, APLF, SLC3A2, ANKRD34C, HTR2A, BDKRB1, OR51I1, CYYR1, PRRT4, TRMT44, OPA1, ABCC3, BTBD8, CAD, STON2, SLC25A22, POTEH, GPR83, A4GNT, ZFP91, HEYL, ZNF586, ATXN7, CETP, GPRC6A, USP28, CNOT10, ACTG2, FAM47C, LRRC17, CUL9, GARIN3, TNS3, OR5M1, F2, USH2A, BCL9L, CDH10, RP1, TMC5, STS, CD5L, ISL1, SPMAP2, TIGD7, CDH12, ACSL5, CDCA3, OR2A1, SPEF2, FKTN, SOX13, TSGA10IP, PCDHB12, PRDM1, GLYATL2, TTN, FBXO15, DNAH2, SWT1, NWD1, SLC7A4, RTL1, CHL1, SYCP1, CTNNA2, ANK2, DPP10, STK17A, NTF3, OR5A2, IFIT5, TTBK1, CSF1R, ITPRID2, KRT3, MORC1, TMEM132D, WDR20, FIBIN, SORL1, GRIN3A, GNB5, NDRG2, ZC3H13, DGKG, PHIP, HIF3A, PCDHGB3, INF2, PLSCR5, DBF4, ARHGAP44, LARP1, DMBX1, NDST3, GRHL2, NEBL, SNW1, IQGAP2, ZFP92, HTR1A, LRR1, MMP19, TRPM3, CEL, LINS1, SRL, ZFP62, ABCC12, MMP3, LGSN, ARHGAP39, MST1, VAV1, GPBP1, CAMSAP3, GLIPR1L2, DLK1, TACC2, VTCN1, ZBTB21, AXIN2, NUP107, CYP3A43, ZXDC, ACSBG1, MYH8, RYR3, PCSK7, KCNT1, CAPN7, CADPS2, HEATR6, MED4, COL6A5, TRPA1, IK, RAPGEF5, ARID5B, SFXN5, PEG3, PSD3, ECPAS, MYH1, SLC30A5, TXNDC2, MAGEA6, MAEL, NRXN2, DGKK, DOCK9, SGIP1, LRIG2, ANKRD30A, SBSN, SPATA31H1, ZNF208, CALCR, RSPO4, DBR1, EPB41L3, KLHL23, EXOC3, TBX19, STIM1, HRNR, MCF2L2, KRT18, LRRC42, PTCD1, TSGA10, CYP2E1, CYP7A1, CLIP2, AFM, WDR87, C12orf56, OR5L2, PRIM2, CLEC4F, ALB, ST8SIA4, SLC9C1, ARRDC2, MNDA, SCNN1D, TRPM7, CSGALNACT1, ACP7, LRP1B, PNLIPRP3, ZNF804B, ANGPTL3, INMT, BICRA, ZNF679, CCDC60, LYPLAL1, MYH7, NRK, SOS1, DNAH9, TMEM200A, COL7A1, EXOC6, TAS2R3, ZNF263, KIF12, TBX15, ZSCAN1, MMP8, MBNL2, FAH, SDR16C5, DEFB113, PARP10, ZNF142, KCNT2, KIF2B, HAVCR2, KIFBP, PCDHGB6, SUMF1, PPM1K, PCDHGA1, MUC16, MOSPD3, CC2D1B, EVX1, MTHFD2L, ZNF550, FAT1, ITPR1, PROKR2, NUP98, CNTN5, CDSN, ZNF717, C16orf96, KRAS, ADH6, NLRP11, ATF7IP2, CADM2, FBXW7, RBM6, PRR14L, CACNA1I, TMPRSS3, EBF1, CATSPER1, ADNP, SLC4A10, PKHD1L1, PLEKHG4, OR1M1, UGT1A5, SERPINB3, OR2T33, SI, BCAR3, TOPAZ1, TBC1D15, PCDHA8, TSSK2, C10orf120, NEUROD6, KIF16B, PLXND1, PDE1A, S1PR1, HSPG2, BRF1, LRTM3, CYTIP, PLEKHG4B, VSTM2A, MXRA5, DPYD, KRT24, ZNF804A, VSIG2, NBPF12, IL16, ZBTB7C, PRSS21, FAAH2, SCN2A, ARAP3, TP53, CYP2C9, RAP1GDS1, DNAH10, RPL5, PKDREJ, DNAH14, GAA, KRT6B, FOXD4L5, GPATCH8, CYP4F22, TUBGCP2, ZC4H2, MARK3, OTOGL, GABRA1, PKD1L1, ALPK2, POP7, XIRP1, ARRB2, OR4P4, MYO15A, PCDHA13, PARM1, MEP1A, CD3E, LRRK2, DCC, NPC1L1, ANPEP, ANKDD1A, FILIP1L, CXCR2, MED13, PCYT2, RELB, ZNF346, KCNG4, OGG1, VWCE, PDK3, HNF4G, LLGL2, LRRC15, PRSS54, OLFML2B, GZMK, PCDH18, SCN9A, HDAC9, GRIK5, CABP1, SLC26A8, ACSM2A, CLDN1, FABP6, OR51B5, ZNF575, SYT14, GRIN2B, CDH18, PCDHA6, MYH6, PFN3, AKR1C3, KRT38, BMP2, KLHL4, EFCAB8, ATP2C2, TMEM132A, SLC35G3, ZNF827, KANK4, VKORC1L1, CCDC141, DNAH1, DMD, ADGRV1, SEMA3D, OR52B2, FAM186A, CHST1, ZNF541, NRP1, OR2C1, CDHR4, CCT8L2, FBN1, CSGALNACT2, NIM1K, NFASC, RHOC, CHST14, CDH13, CAPN9, PCARE, OR1L1, NOL6, HECTD4, PRKAA2, TBCK, SLC35F3, CFAP47, MUC15, FRY, ADAMTS12, POLR3A, SACK1C, DTNA, RPS6KL1, PCED1B, CSMD2, HECW1, ZNF761, ATP2A2, CFAP107, CDH6, LTBP4, OR52A1, HYDIN, AGXT, ZNF32, DDX4, RALGPS1, RPL11, DUOX2, RABGGTA, SLC26A3, SOX30, PCDHB8, DTNB, ZBTB4, MOV10L1, CRP, LMBR1, LTK, ANKDD1B, SLC17A9, CEMIP2, KDM4F, FYCO1, CLSTN3, SHANK1, C4orf50, KIFC2, RYR1, RCC1, NEFL, RBMXL3, GPLD1, EVA1A, LMF1, KRABD3, FMN1, OR56A4, KNDC1, MGAT5B, MAGEE2, GSE1, COL5A3, HIVEP1, KLHDC7A, CDC42BPG, CNGA1, GRM8, ZNF653, KCNA7, ST6GALNAC3, GPR158, PARP6, LRRIQ4, RPTN, CEP164, TRIM36, DAOA, KCNQ3, MYBPC3, DNAH5, POTEC, WDR76, KLHL36, ALPK3, NFKB1, NQO2, DLL3, STEAP3, SMG6, LSG1, STX11, PKHD1, CDH2, CNGB1, EDEM1, KCNB2, KCNJ4, REG1B, SERAC1, OR4K1, HBB, LOXHD1, OPTN, TENT5C, MICALL1, KSR2, PCDHGA8, A2ML1, GPRIN1, SLC5A4, SLCO3A1, S1PR4, SPOCD1, MUC19, RBFOX1, TDRD7, RUSC2, LONRF2, HHIP, UNC119B, PSMF1, ZFYVE16, DCLK3, RINL, ZNF665, GPD1L, BTC, ZNF878, MRAP2, COL5A2, MAB21L2, ZBTB41, PCSK6, SZT2, GABRG2, VWDE, TTLL9, ITGAE, SLCO6A1, KIF21B, ANKHD1, FAT4, SPATA25, PTH2R, CA9, ECM1, KCNK10, NLRC3, NCAPD3, PAPPA, SPHKAP, DNAH7, DDI1, USP17L1, GRM3, RALGAPA2, JPH2, PCDH1, TMEM132C, C2CD3, ITCH, ZCCHC4, FGD3, HCN4, VPS13A, AMER3, SLC12A5, TBL1XR1, ZFAND4, CLIC6, GPRIN2, TNRC6C, ASH1L, DRC1, ZNF236, MAPK8IP1, NLRP5, KPLCE, PABPC5, SPATA33, SLC8A3, PCDHAC1, CCAR2, SACK1B, FANCC, GYS2, ASB5, TVP23B, ITGA5, RAB37, ANKRD27, UNC13C, ASGR2, PCDH20, SYT15, GLRA3, IRF2BP1, PLS1, GADL1, CFTR, CERS3, ATP8B1, OR11H4, TKTL2, PARP4, MAFA, BRD9, PHACTR3, NDST4, CTSB, CACNA2D1, OR51G2, DDX42, LGI2, RAPGEF6, DLEC1, BEST3, PKP3, SLFN14, ASXL2, ANKEF1, PDGFRB, CCDC146, FREM2, CASD1, ADAMTS19, EMSY, SASH1, PDE1B, TAF8, TPCN1, URI1, DRC5, KCNJ2, DNAH8, PIK3C2G, SAA2, NCOA2, B4GALT5, SPTA1, GCM1, HEG1, ZFPM2, PCLO, PRAMEF15, KAZN, P2RY2, TENM2, CLCN1, BAHD1, PAM, FAM135B, ZNF334, FREM1, TMEM253, SH3TC1, SAMD12, SPMIP3
Column: 13073_2019_679_MOESM9_ESM.xlsx-Table_S8_B-Unnamed_9

Genes (223): PRR14L, CTSB, MOSPD3, KRT6B, ZNF32, TAF8, TP53, SLC3A2, ZNF25, ARID5B, CCP110, NBPF12, TNFRSF10D, ECM1, ANKDD1A, HEATR6, SBF2, SERAC1, ZNF717, SWT1, ZNF335, SETD2, CNOT10, WDR20, COBL, NOP10, PRIM2, GPATCH8, FAH, IL16, SH3PXD2B, GPSM1, FPR1, RINL, MTHFD2L, AASS, ZFYVE16, ARAP3, AP4B1, EPHA2, PPM1K, MKI67, KIFC2, ADCY9, CSGALNACT1, SPATA20, CLIP2, SRBD1, VPS13C, PTCD1, PRDM1, PLEKHG4B, ZFP62, GPBP1, RAP1GDS1, MUC15, SORL1, NCAPD3, BLVRB, CAD, ASH1L, PDE1A, SLIT2, C2CD3, LRRK2, SAMD9L, CCDC146, KAZN, PHLPP1, INF2, OPA1, POLR3A, ECPAS, SUMF1, LYN, SEC31A, DOLPP1, ACSBG1, RPL5, LINS1, MYOF, PCDH1, DLG1, DNAAF9, TPCN1, PI4K2A, ZBTB21, ARHGAP39, CHST14, MED15, UNC119B, TMEM53, STK17A, HECTD4, ITGB4, ARRB2, MXRA5, ATP8B1, DBR1, TVP23B, ZNF550, CTTN, TBX19, ADNP, HEXD, SLC30A5, ALB, KIFBP, OBSCN, SGSH, RALGAPA2, ANKHD1-EIF4EBP3, CETP, MBNL2, KRT18, FAT1, HACL2, ATP5MF-PTCD1, MAP3K1, TMPRSS3, OGG1, ACSL5, FANCC, PCDH18, HEYL, CLSTN3, OLFML2B, LRR1, RBM6, KATNAL1, RNF10, ZC3H3, WDR76, ANKHD1, SYT15, NAXD, FMN1, PSD3, TDRD7, PSMF1, TUBB3, KLHL36, PARP4, ZBED4, FREM1, DOCK9, PLEKHG4, MAGEA6, S1PR1, TESPA1, DPYD, FAM171A1, LYPLAL1, ITPR1, PCSK7, BCAR3, CASD1, TMEM119, SELENOP, PHIP, RPS6KL1, ZNF586, GSE1, NPNT, BTBD8, BRD9, CADPS2, ASGR2, MAP4K1, FLNA, EXOC6, ASXL2, ROCK2, PDGFRB, BCL9L, HECA, MEF2D, SORCS1, CYTIP, CSGALNACT2, ZC3H13, ZFYVE27, KRAS, COLEC12, ADGRV1, PKHD1, POP7, LSG1, CCAR2, PCTP, DTNA, IQGAP2, CSNK1G2, SON, USP40, TUBGCP2, LMBR1, CLDN1, TNS3, TRIM35, PHKA1, CDCA3, HBB, SH3TC1, GNB5, ATP2A2, CYTL1, API5, NICN1, RABGGTA, COL5A1, SMG6, CDH13, MRAP2, PLXND1, WTIP, KCNJ2, PARP10, GAA, MED13, ZNF653, PDK3, FGD3
Column: 13073_2019_679_MOESM9_ESM.xlsx-Table_S8_C-Unnamed_1

Genes (11): CIITA, CD74, HLA-DRB1, CTSH, HLA-DQA1, HLA-DMB, NCOA1, HLA-DPA1, HLA-DRB5, HLA-DMA, HLA-DPB1
Column: 13073_2019_679_MOESM5_ESM.xlsx-Table_S4-Additional_file_5_Table_S4_A_list_of_13-gene_MHC_II_signature_which_associated_with_immune_signature
Caption: calculated as an average gene expression of all genes in the list (Additional file **5**)  Additional file 5: Table S4. A list of 13-gene MHC II signature which associated with immune signature

Genes (12): PHLPP1, KRAS, RNF10, SON, CADPS2, TUBGCP2, API5, FLNA, MAGEA6, KIFBP, ZFYVE27, MED13
Column: 13073_2019_679_MOESM8_ESM.xlsx-Table_S7-Unnamed_2
Caption: lymphocytes (TILs), which are obtained from tandem mini-gene constructs (TMC) transfection assays (Additional file **8**)  Additional file 8: Table S7. Experimentally confirmed immunogenic and non-immunogenic peptides in Zacharakis et al., Tran et al. and Gros et al

Paper: PMC6822339 (part 2 of 2)
